Paper: PMC12245449 (part 4 of 4)
Gene lists read by software from the paper's tables and supplementary files (Rummagene). Names were converted to human gene symbols, whatever the organism studied; row order is not kept.

Column: mmc7.xlsx-D_Venn_diagrams-Unnamed_5
Genes (190): ADGRG1 ASAH1 APOD IRF4 SLC1A4 GPNMB HSPB1 RETSAT TSPAN4 ATP1B3 PAX3 MYO5A P2RX7 ABCA5 CTSF CBR1 FDFT1 OSTM1 LMNA TPP1 CYB561A3 TYR SLC6A17 CLU FRZB INPP4B ALDOA CST3 CD44 HLA-E CTSA LGALS3BP TRPV2 TSPO LYST MIEN1 SLC3A2 TBC1D16 LGI3 PRELP NSG1 KLF6 PON2 SLC25A5 TFAP2A TOMM7 FEZ1 B2M QPCT TPPP3 RAB7A GPR137B NINJ1 DPP7 YBX3 KCNAB2 TIMP2 LITAF MFSD12 ARPC1B CD82 BCAN GAPDHS CA14 STX7 DCT TECR MC1R IRS2 TYRP1 ATP6AP1 TMEM147 PLP1 CTSB MXI1 FBXO7 DSTYK BACE2 PMEL ATP6V0D1 CYTH3 AP1S2 SNCA GMPR FUCA2 SAT1 EDNRB SLITRK2 COMT PAG1 PLXNC1 EMP3 APOE VAMP8 CSRP1 ST6GALNAC2 GPR143 GAS6 ENDOD1 EZR AGPAT2 PLP2 SLC35B2 CD63 VAT1 SGK1 GPM6B PEPD GSTP1 CD59 PMP22 ST3GAL6 SORT1 CD9 CRYAB GNPTAB TM7SF3 ST3GAL4 NPC2 CTSD SLC24A5 CHCHD6 MBP CPQ CDH3 TMEM59 DAZAP2 CDH1 FBXO32 GRN LGALS3 SDCBP QDPR GYPC IGFBP7 CYP27A1 TMEM14C HACL2 NICOL1 SLCO4A1 FMN1 TAGLN2 MLPH SOX10 SLC7A8 MITF FTL HMG20B FTH1 ALX1 HPGD RNH1 CISD1 PSAP TSC22D3 MLANA GPR155 CAV1 ARL6IP5 SLC25A4 AIF1L TFAP2B ATP6V1E1 ITM2B DHRS7 HEXA CTSZ RNASEK CYSTM1 MLEC LRPAP1 LRRFIP1 HPCAL1 VAMP5 BRI3 ATP6V0C HIPK2 BSG CYB5R3 ZFYVE21 SCARB1 RAB38 CCNDBP1 RRAGD CDC42EP3 CRYM TRPM1 KIT OCA2 NDRG2

Column: mmc7.xlsx-D_Venn_diagrams-Unnamed_6
Genes (1667): RAB11FIP2 COA6 HABP4 KCTD1 TRAPPC12 CDC16 AP2M1 NELFB BLVRA ACO2 BAX COXFA4 AUP1 EBPL ATP2C1 ZNF513 TIMM17A STARD3NL MRPL55 CIAPIN1 TMUB2 UROS FASTK WSB2 VPS41 LZTS2 NOP9 TMEM129 SDHAF4 HACD1 SMDT1 HEXA RPN2 GRPEL2 TBCC PLA2G15 VPS28 ZNHIT2 SNAPC5 HGSNAT PEX19 SLC35A5 LAMTOR1 C6orf120 TUBA4A PJA1 CIAO1 SKAP2 PARL ALG1L2 PPDPF VPS26A PPP1CA PPT2 ARL2BP SPSB2 PPT1 FADS1 LDAH TSPAN10 VTA1 GNG12 HSPB8 STX12 SLC25A44 NUBP2 RNF115 EMC3 LRP10 SIDT2 TXNL4A TCEAL8 IDH3A POLR2C PPM1H TJAP1 MRPS11 PLA2G12A SLC25A17 GOLGA7 COG4 SLC16A2 PEX2 EIF2B1 RTN3 TMEM151A COX14 TMEM51 NDUFB4 DNM2 COMMD4 GTPBP2 RNPEP PDP2 NDUFA11 DOHH KIAA1191 SCARB2 VCF2 MAPK8IP1 NFIL3 ABCB8 LAMP1 AP2S1 ADIPOR1 MAX FAM222B FEZ1 PPP1R8 SQLE ERGIC3 GDI2 OGFOD2 MCUR1 MTFR1L PRADC1 AP5Z1 SNAPIN PON2 TMEM203 PTRHD1 ASB8 SSNA1 IL11RA UBE2A ASAH1 MRPL20 GFRA1 NDUFV2 PSMC4 C2CD2L ATOX1 NT5M IKBKB DUSP19 FAM3A MYDGF ALDH1L1 PSMD7 UXS1 CSTB TMEM177 ROGDI ASRGL1 PNKD LMAN2 TMEM128 FAM174B MPV17L2 SNF8 SEC23B SMYD3 RHBDD2 CREB3 GNE ACTR10 PANK2 EDEM2 PATZ1 AEN TUBB6 HYPK CDR2 SLC29A3 RABL6 CRCP TOM1 ALAS1 TCTA SIRT3 CRLF1 CLNS1A KGD4 BUD31 NANS COTL1 EDNRB WDR18 RAB3IP NKD1 SMPD2 TOR3A IMPA1 CFAP36 RDH14 DDA1 GSN CCM2 SNX15 CDIPT ABCF3 STIP1 WRNIP1 MORF4L2 UBE2E2 PSMB1 EIF2B4 DEXI SRI TMEM126B SLC25A19 TRAPPC5 SDF2 RTN4 KLHDC3 RPS6KB1 POLR2G OSTF1 VPS37C ADM TMEM97 ATP6V0B NAGLU SERINC1 PRDX6 MIMS2 MAT2B CITED1 PNO1 PDCD6 RABIF CAPN2 UBAC1 MRPL57 MVP TRIM62 GIPC1 PDHB DDAH1 ELOVL6 EGLN2 DRG1 MRPS33 STAU2 CHMP1A EMP3 UBTD1 MRPL34 NAPA SLC11A2 NFKBIB GPI TMEM234 PPP4C SGTA POLR3K TLCD1 TYR HMGCL MTMR14 FBXO22 SMAD6 PLAT TMEM115 GPR108 ZNF121 PDHX OCA2 SLC37A2 TUSC2 HBS1L LRPAP1 ID3 CD151 HAGHL APEX1 ARL4A PSPH STX5 MVK EIF2D EXOSC5 USB1 ATPAF1 RAB5C TBCA ATP6V1H CANT1 C1orf52 RAB4A CUTA ME1 TMED9 SLC2A8 FNTA DUSP23 BFAR TMEM14C SACM1L FGFBP3 MAPK3 ERLEC1 ACP6 PLOD2 PLIN3 DPP3 HMOX1 SLC3A2 ZCCHC17 COPS3 MRPS14 TRPV2 ELOVL1 EMC2 NDUFB5 PSEN2 NIPA2 WNT4 ABHD5 CAMTA1 GDI1 PSEN1 TK2 TMEM214 ECHDC1 AGPAT4 SLC31A2 CACNB3 SLC7A5 SEC13 MED9 CTSH RNF6 TFCP2 PRR7 SMPDL3A TTLL7 YIPF1 DGCR6 FABP7 ATP6AP2 TMEM218 LAMTOR5 DEGS1 SCFD1 CETN2 ZMAT5 SMIM14 HDDC2 COPE CDC34 SLC16A3 AASDHPPT COMMD6 TAF13 PTER NDUFB2 IDNK PSMF1 MMD ENO1 TUBG1 ALKBH7 UAP1 CDC123 PSENEN NHS EXOSC3 MSRB1 NT5C3B SWI5 ACOT8 RHOD TMEM9 C10orf90 UBL7 DTNBP1 ADH5 FBXW5 MED29 ARPP19 AAMDC MXD4 SLC35B4 IMMP1L EFNA5 TPM4 ECSIT BRMS1 CISD3 YKT6 MGST1 CHN2 ERGIC1 GGA2 WDR1 PSMD3 SLC38A10 TSPAN3 GLB1 KDELR1 FDFT1 SF3B4 RENBP GABARAPL1 TSC22D1 TAOK3 THYN1 ATP6V1F XRCC5 IRF4 COPRS VAMP3 SPSB1 RAB24 YIPF3 TECR GNPTG NUDT9 RGS10 PEX11B CLPP PPP2R3C BTD ANKRD46 MOSPD1 FAM89B ABAT NDRG3 MED22 TM7SF2 TIMM8B BLOC1S2 TRAPPC1 PPP2R5B EPHX1 FARSA PSMG3 SERP1 TTC1 SPPL2B PPME1 STIM1 SPECC1 TPD52 ITGB1BP1 MRPL44 TOR1A MANBAL GPX8 UBE2G2 CBY1 ORAI3 GNB5 CBR1 CTTN MAD2L1BP ARPC5L HACL2 POR TTC3 ARL6IP5 BABAM1 UXT FDPS TSPAN13 AIFM1 AVPI1 TMEM175 UQCRC1 FAM178B ATP6V1E1 TMEM176B ZNF444 ALDH6A1 ATP6V0A1 VMA22 RAB34 HPCAL1 RNASET2 PFDN1 MED8 FAM114A2 TRAPPC2L WBP1 PANX1 DUSP22 PNP ARPC1A PSMC3 NUDT22 LEF1 MPG TNFRSF19 DRAM2 ABHD8 TUBA1A FAM53A RPS6KB2 SPTLC1 POMP CDPF1 NUDT4 FBXO28 NUDT16 ATP13A2 POLR2D CHID1 TEF STK16 TMEM38B MOCS2 PRKAG1 ATP13A1 PMEL HGS SLC25A12 TMEM33 TOMM20 PCMT1 ESD NCSTN DCAF13 NRBP1 DBNL NTMT1 SLC25A1 RSPRY1 ASPSCR1 CTBP1 SS18L2 TFEB COG8 TUBD1 FAH DGAT1 UAP1L1 PPM1L TXNDC15 UBE2L3 CTSB PPIL2 MPV17 ALDH7A1 ZNF787 TBCB MACROD1 SIRT7 ILK UBAC2 WLS GAPDH RRP7A MRPS26 MMAB SNRNP25 DCAKD SEC61A2 MRPL28 NECAP2 NUDT18 ARPC5 GNG10 ECM1 COMMD8 B3GALT5 TMEM205 PSMB5 CDK5RAP3 TXNDC9 LSS PRELID1 P3H1 NPY CHMP3 TMEM208 MOB3C UFM1 ASS1 ID2 CCNG1 TPST2 UBE2V1 MTCH1 SNX17 SRRD CAMK2N2 TMEM147 RHBDF1 TBC1D19 SYPL1 NPC2 DNPEP LPCAT2 MRPL53 MDH1 HAX1 AKTIP FAM162A SIGMAR1 MRPS10 EIF2B2 DOK1 BZW2 FIS1 TMEM126A AMDHD2 P2RX4 APH1B DIABLO PWWP2B B4GALT7 USP5 GLRX5 EPB41L4A TXN2 RCE1 B4GALT6 LETM1 ATP6V0E2 VAMP8 CHPF2 CAMKK2 WFS1 THAP4 SLC6A8 CTNS TCIRG1 RNFT1 HES6 ZNF688 TRIM26 AAMP TPGS2 ITM2C LRRC8D PSMD6 ANAPC10 TPRA1 DDX56 ZDHHC4 ARRDC4 DNAJC3 NSMCE2 FARSB EXOSC1 ATXN10 NAV2 METTL9 GTF2H5 SLC36A4 UQCC3 NAGK EXTL2 PSMA2 HADHB SNX2 TIMM17B SDHD NIF3L1 VMA12 CHMP4B DYNLL2 CNOT8 NDUFS6 WDR70 AP5S1 ATP6AP1 CHMP2A SNCA PTPRM BBIP1 ASPHD2 FAF2 DAPK3 MRPS21 TNFAIP1 MGAT2 MAP2K1 TMBIM6 ZFYVE27 LTAP1 DNAJC15 TMEM59 SHISA4 IQCC CAPNS1 UCK1 NAA20 OPTN ZFYVE19 RNF14 UFSP2 AHCYL2 GPNMB GANC TPI1 AKR1A1 STRN4 PIGS HACD2 HMOX2 MRPL14 SLC31A1 TM2D1 PIKFYVE GPATCH11 ALAD PHF20L1 GALE STT3A PPP2R1A VTI1B EVA1C OSBPL2 PARVB ALG3 PIGF CLK3 SPTLC2 RMDN3 SCRN1 C1orf122 SUGCT TM2D3 DNAJB11 SMAP2 JAM3 LAPTM4B SPSB4 GNS CISD1 TMEM101 SNX5 MPC2 ATP6V1D PGD TPD52L1 GRN QPCT FAM174A HINT3 GPAT4 ARPC2 PUF60 EOGT GTF2E2 CNPPD1 STX16 PIGK SRD5A3 NR2C2AP ATP6V0E1 NCEH1 CPSF3 ID4 MTX2 TXNDC11 SERPINF1 STX8 SPCS1 FBXO25 AURKAIP1 AP1M1 HINT2 PGRMC1 NDUFA10 CCS ALG2 SPARC JKAMP RRP1 RHOJ TIMM23 SPR TMEM185A PGAM1 USF2 HSBP1 PSMD12 WDR91 MAEA SMARCAD1 TSR3 TRIM13 OSTC BIN3 PGM1 ATPAF2 TSC22D4 RCAN1 CTSD TFPT KANSL2 SERPINI1 PLBD2 GJA1 GORASP1 SGSM3 IFT20 COMMD3 BAD IFT22 PIGX LXN FAM156A RBX1 RARB GPAA1 PEA15 ATG9A LMF1 OS9 DAP TXN TPGS1 TWF2 ZNF655 NDUFA3 COPS5 GPR143 MFSD12 MRPL41 TPRG1L GRINA PRKCSH NAA60 DDHD2 PCBP4 SMIM7 REEP5 CMAS AKT2 PPP1R35 TMEM179B CALM1 RAB7A HSD17B12 MSMO1 PSMC5 SIL1 SMPD1 ABHD4 RAB8A AMACR ANAPC4 PDRG1 PEX14 S1PR3 AAR2 ZDHHC12 TXNDC17 SLIRP PSMC1 BECN1 UBE2G1 RASA2 IGSF8 FUCA1 TSSC4 EIF1B NPRL2 KAZN VPS29 LRRC28 SLC24A4 GLO1 OGT LMAN2L PSMD5 THAP7 FBXO9 TUBB2A SRPRB RAB20 PTDSS1 APEH ADPGK OSTM1 SLC7A8 PSMD10 PCBD2 CTNNBIP1 AP1AR UBE2J1 STRADB CCNDBP1 TMEM160 TNIP1 MRPS34 HSD17B7 TIFA MAPRE3 FAM171A1 ARAF GLRX3 EIF4E2 PSMC2 DPF2 TPMT RTCA PTPRS CXXC5 CYB5A RAB38 PREB CPT2 GUK1 PRNP FBXO7 SH3GL1 HK2 DHRS3 MKNK1 SCYL1 EPDR1 SLC39A7 ABHD13 RAB40C INSIG2 FAIM PKM NDUFS1 XPO6 SNN TSG101 RFK P4HA1 CCDC28B VAPB HPS4 HEXB CDADC1 PXMP4 CHMP7 C1orf174 IRF3 BCAS3 SAR1B CADM1 FBXO3 SLC35B1 TMED4 FADS3 SPAG7 SUMF1 CLPTM1 NDUFAF7 PPP1R16B RPA1 CEP15 ARHGDIA CHMP6 URM1 TEX261 ATP6V0C HIGD2A ZFPL1 ITFG1 CCDC13 FAM110B BNIP3 KLF15 DERA MTCH2 PRMT2 TANGO2 MVD SPHK2 PDZD11 CHMP5 GOT1 TTC12 LEPROTL1 MALSU1 YAF2 METTL21A MED28 AIMP2 PSMD14 TMEM120A WBP2 LAGE3 DACT1 SAMM50 SDHC BTBD2 ELOVL5 NR1H2 PRDX5 SLC26A2 SCHIP1 ASNS TIMCC DLC1 AUH CCNH ENHO IAH1 ACD GRPEL1 BCCIP PET100 CTSC RWDD4 PRRX2 CTHRC1 METRN MKRN1 ISCA2 CNOT11 ABHD12 TMEM165 MIEN1 CHCHD7 COMMD10 DISP1 MAP2K2 BCKDHB PNKP PRPSAP1 SLC35B2 ZNHIT1 PSMD13 GNG11 TRIM32 FAABTP AKIRIN1 MDFI ARF3 PDK3 TTC13 SDHAF2 TUBB3 ERP29 LRCH4 SLC61A1 MLYCD BACE2 POMGNT1 GRHPR FKBP8 RITA1 CYB561D2 STUB1 SIN3B TRAPPC4 TRAPPC3 PFKP UBE2K ETS2 ALG5 YIPF5 SLC22A17 GGA1 MFF MED21 POLE4 MACROD2 NDUFA5 MRPS17 TMEM9B WDR77 ATP6V1B2 SNW1 SLC7A11 NDE1 CNDP2 TRIM35 JTB ATP6V0D2 CASP6 EI24 WBP1L VHL SPSB3 TALDO1 BOLA1 PYCR2 NKIRAS1 TRUB2 GLA TMEM134 SDC2 ORMDL1 RNF7 BRI3 C1orf50 NUDT16L1 ZNF706 TOX4 BOLA3 SYNGR1 ARPC4 TMEM140 OAZ2 TMX2 ERP44 NDUFV3 C6orf89 PFKL VPS53 ADCK1 CLCN7 BCKDK MRPL40 RAB11A DCXR GUSB LYSET GLMP TM7SF3 TMEM86A SLC38A9 ARPC3 TMEM60 ARL8A SUB1 ATXN7L3B PEF1 LPCAT3 SPG21 IDH1 UQCRQ CDS2 STX3 ABTB1 CDK5 DCTN3 TOLLIP MRPL27 PJA2 ACTR1B TMEM120B MKNK2 NDUFS3 RBM4 QDPR CEBPZOS AP3S1 ZGPAT SLC35A2 BLOC1S5 ALDOC GMPPA GHITM TRIAP1 ATP6V0D1 CYSTM1 ANO10 GTPBP8 E2F5 STX4 PSMA6 POLR2M ZWINT PAIP2 ATG4D NDUFA12 DPP7 SVBP RAB28 MTFR1 UNC50 SOCS2 XPNPEP1 PPP3CA MRPL36 CCZ1B MAP2K3 CERS2 TSPAN31 PPP1R37 RNF121 TM2D2 SNX8 TSPAN7 APOO HM13 GOLGB1 LAMTOR4 NT5C3A L3MBTL2 TMC6 COMMD2 DHCR24 COA3 PLEKHA8 COQ10A ESRRA GPS1 PIAS4 DRG2 SCD MAN1B1 TMEM223 HACL1 CRIPT UBAP1 TPRKB PCYT2 NDFIP1 TOMM6 VPS16 SOAT1 FGFR1OP2 CAP1 INTS15 UQCRFS1 MED7 IFNGR2 TMEM230 RMND1 MRPS24 CCDC174 LYRM2 SRP14 RBPMS TMBIM4 MFAP3L MRPL54 FUCA2 SLC25A33 ATF6B DHCR7 NECAP1 ARFGAP1 USP39 PDE10A RAB27A EEFSEC MEA1 GINM1 MDH2 SCLY FYRD1 TOMM40 POLDIP2 CDK16 OCIAD1 SSR2 OSBPL9 PEX16 THOC3 CIB1 SPRYD3 ZDHHC6 JAGN1 PTRH1 CCDC71 CYP51A1 TMEM176A LGALS8 CPE CCNT2 C18orf32 PGP VPS72 SAR1A STX7 IL10RB BTBD9 ATG4B MPHOSPH8 TRAPPC6A RNF166 NADK MRPL49 QNG1 ACTR1A PFN2 BSG PSMD2 GLRB NDUFB7 DNAJC30 TMEM143 NDUFA8 SEC22B SMAD7 MMADHC SCO2 LRRC41 SPTSSA LIN37 TXNDC12 GPR180 TFG SSU72 COQ3 TSLIG1 TRAPPC2 GALNS SC5D ERI3 EXOSC9 MRPS23 SRA1 DPM2 RNH1 TM9SF1 SYNGR2 DLGAP4 KIF26B POLB ASF1A MRPS25 MRPL37 ZNF385A COPZ1 TSPAN5 SARAF ME2 AP1S1 PRDX3 SMIM12 RNF13 ABCD3 NFU1 CGRRF1 NHERF1 BCL2L1 DYNC1I1 PROSER2 RRAS EMC4 NDUFB8 ACAD8 TPP1 PPP2R1B FZR1 NATD1 ARF1 CALM3 SPNS1 MINPP1 FADS2 ATP6V1C1 MCOLN1 CTSA TBC1D7 RPP25L RPL7L1 ZNF768 UQCC5 CLXN PDE6D MRPL39 COX11 TUBA1C DTD2 EMC7 SLC24A5 RARS2 TRPM1 RFNG DCAF11 SLC35A1 ZFYVE21 SCAMP1 YWHAH CREG1 CLN5 GMPPB GTF3C6 HMBS AP3S2 SNX32 NARF BTBD10 PIN1 MAP1LC3A GEMIN7 ATG5 GPR107 RNF114 GOSR2 S100A1 CHMP1B TMEM248 CTSZ PTGDS MRPL51 NDUFS4 C19orf53 SEC14L1 SLC30A9 TXNDC16 BRK1 ATG101 SORBS1 COPS8 TYSND1 CPEB1 TTLL1 RAB1B PSAP RAB5B NT5C MBOAT2 SLC25A11 ABCF2 SLC48A1 LYPLA2 PPCS OST4 DNAJC24 MUL1 VAMP4 RIC8A NSDHL GDE1 ALKBH6 HAGH DDB1 ADPRH DYNLRB1 RMND5B CNTFR TEX264 ADAM9 CNN3 CCSER2 CNOT7 COQ9 TIMM22 TMEM167A POLR2K ARL6IP1 PMM2 BTG3 NKIRAS2 ACOT7 RAB6A RBP1 MRPS7 ASL NDFIP2 RDH11 GSS ZBTB24 FBXW2 VPS37A TMEM222 ID1 PSME3 NEDD8 ST3GAL4 NDUFS5 GOLIM4 OSBPL6 NDUFA9 CAPZB SLC30A6 GMDS SLC35A4 MTX1 DOLK CACFD1 RCHY1 HILPDA SNTA1 GADD45G ACOX1 LONP2 ATRAID SNAP47 NEU1 APOLD1 CCDC124 GPR37 SUGP1 ARPC1B YIF1A GAL3ST4 SNX11 HCFC1R1 NDUFS8 ATG3 TMA7 TMUB1 MRPL43 MCFD2 EDF1 TBC1D16 CYB5R4 TBCE C14orf119 TMBIM1 NDUFA1 ACOT13 ZW10 BAG1 LETMD1 SIRAL1 RALGPS2 RNASEK VCP RWDD1 NDUFC1 UBE2N PLD3 FAM32A APIP CA13 APP SLC27A4 EPN1 TAX1BP3 ARFGAP2 AIP NIPSNAP3A CMC4 EPS8 PRRC1 MOSPD3 BTBD1 HACD3 CLPTM1L COX19 RBCK1 G6PC3 RAB3A TRABD PPP5C ETV5 MRPS18C TMEM242 SRP68 GBA1 SSBP4 RHOG FECH ANKRD39 BAK1 G6PD MED25 SMIM20 UBL4A SNX1 SDHB PISD MGLL CDC37L1 EMC6 RNF41 RALA DCTN5 ZDHHC7 BHLHE40 BKGD TMEM184C HPS3 ANK2 ZFAND2B COPS4 HSCB FBXO8 ORMDL2 GNPDA1 SHARPIN SLC35H1 PRMT3 ATP1A1 NINJ1 HIBADH APTX AMN1 TMX1 ST3GAL5 FAM50A RIT1 CCND2 CORO1C TAF12 DERL2 ZFAT SLC2A1 COPS6 RBM42 TRADD ALG9 UQCR10 CNIH4 BLCAP OSBPL1A LY96 LDHB FLAD1 VAT1 FEZ2 SHKBP1 HDAC3 MRPL46 AACS PRKACA COMMD9 RAB1A TMEM192 SCAMP3 SLC35B3 ABHD16A SNAPC3 NDUFB6 NFYC ELOF1 ABHD10 SCCPDH DHRS1 KIAA2013 TMEM150A TMCC3 SDF4 EMC8 SLC45A2 COPG1 MPC1 LEPROT MRPL18 COPS7A NCKAP5L SLC30A7 ZDHHC16 CKAP4 CDIP1 PEX13 GSKIP MC1R AKT1S1 HTATIP2 MAGED1 EXOSC4 ST7 BDH1 NDUFAF3 PLOD1 STK39 PGPEP1 ANXA7 SMYD2 GYG1 ELP5 THUMPD3 CYB5B GPM6A RNF34 PIGT STXBP2 RNF5 MICU1 SEC11C SLC35F6 ATP6V1G1 RUFY3 SEC11A FLCN GALK2 GPR137B JOSD2 SKIC8 SEMA6D C19orf25 SNX3 TMEM80 TGDS DERL1 ADRM1 PTDSS2 CYTH1 TCN2 PMPCA PPP1R11 SIKE1 MRPL42 GALC RNF25 HIGD1A

Column: mmc9.xlsx-A_Surface_marker_expression-Expression_of_enriched_surface_markers_in_iMel_and_hMel_Related_to_Figure_6A; mmc9.xlsx-F_Cell_fraction-Fraction_of_cells_expressing_positive_or_negative_surface_marker_genes_in_hMel_left_and_iMel_right_datasets_Related_to_Figure_S5B; mmc9.xlsx-F_Cell_fraction-Unnamed_6
Genes (8): SDC2 NRP1 PDGFRB CD248 MRC2 THY1 LRP1 SDC1

Column: mmc9.xlsx-E_Venn_diagram-Upregulated_genes_in_iMel_C2_and_hMel_STEM_involved_in_the_Venn_diagram_Related_to_Figure_S5A
Genes (205): TMPO COL6A3 MRC2 PGRMC1 COL12A1 RPS27 COL5A1 PRICKLE1 FLRT2 COL3A1 WNT5A CBX1 ID1 LPAR1 GPX8 ATP2B1 MYL6B SULF2 GPC3 PHLDB2 LRP1 NREP MYL9 ZEB1 BGN CDH11 PCDH18 DDR2 PITX2 TPM4 FBN2 TCF4 LTBP1 DUSP1 SACS KDELR2 FAP PCOLCE LMAN1 IGFBP4 FERMT2 OLFML3 COL6A1 RCN1 INHBA MXRA5 CENPV GXYLT2 PDLIM2 LAMB1 TIMP1 NRP1 RAB31 TPM1 IGF2BP2 BASP1 BICC1 EFEMP2 FILIP1L S100A4 COL4A2 TMEM263 MDK PLAGL1 SERTAD4 HMCN1 TMSB4X EHD2 PALLD COL6A2 ARGLU1 ID3 COL4A1 FBN1 TCF7L2 RBMS3 CKAP4 GADD45B FAT1 THY1 FBLN1 SERPINH1 SEC24D PYCR1 FSTL1 THBS1 MACROH2A2 ACTN1 PDGFRB MAGED1 COL1A2 FKBP7 NID2 RCN3 TMEM158 POSTN CLMP SOX11 AAK1 HAS2 MXRA8 SEC31A TMEM98 IGFBP5 GJA1 MARCKS TCF12 COL5A2 PPIC IGFBP3 SEMA5A HMGA2 CREB3L1 TMEM45A PBX1 EMILIN1 ARHGAP28 PTK7 SPRY1 FRMD6 TWIST1 SDC1 AXL TUBB PFN2 HMGN2 HSP90B1 TPM2 TMSB15A SLC1A3 MFAP2 NOTCH3 COL1A1 OSTC MMP2 SFRP1 ANTXR1 CRABP2 EDNRA MSRB3 CBX5 LUM TMEM119 FHL1 NID1 DSEL NUCB2 LOXL2 MEST MMP11 ARHGAP29 FARP1 MSX1 TGFBI TUSC3 TCF3 ZNF711 CNN3 LRRC17 SLC1A5 FBLN5 TRA2A TCF7L1 FN1 CCND2 COLEC12 RBMX JUND VCAN COL16A1 ARL4C ID2 PRRX1 IER2 F2R PEG10 TMTC3 SPARC LOX FAM229B CXCL14 FLNC RARRES2 TBX3 CD248 CNN2 MAP1A RPL39 MLLT11 RPL21 LGALS1 ADGRL2 TPBG HMGN1 RBFOX2 TCEAL7 RUNX1T1 FZD2 SDC2 HEG1 PXDN TIMP3 MRGPRF BMP4 NXN

Column: mmc9.xlsx-E_Venn_diagram-Unnamed_1
Genes (429): RHOB SORBS2 SLC7A11 UCHL1 CAMK2N1 SFXN1 SET PELI1 GPC4 P4HB SH3BP4 MED13L MRPL33 ZBTB20 ZFHX3 RARS1 TGFB1 MICU3 CCN4 CITED2 ANXA3 STMN2 KRT8 SVBP ANXA1 COMMD6 FSCN1 ANP32E MRPS6 AMOTL2 COL18A1 TM4SF18 SRPX2 CCDC80 PDIA3 CLINT1 SH3BGRL3 C12orf75 AHR SPDL1 DSTN CTHRC1 CALU GLI3 CYP1B1 FAM107B YWHAG COL7A1 SMAD5 CCN1 AJUBA KNOP1 PRDX6 LAPTM4A WTAP DEK DNAJB6 TTC3 TSPAN6 ARSJ TSC22D2 TFPI AP2B1 LARP6 ENY2 SMC4 APP TCAF1 PPME1 FLT1 AKAP12 NR2F2 CAVIN3 IER3 ODC1 MME PFDN1 EBPL RABAC1 LASP1 TARS1 FJX1 CDKN1A CLU ERRFI1 UBE2E3 IGFBP2 PTMS AXIN2 EGFR IFITM2 RRAS TGFB2 NUAK1 TENM3 ST6GAL2 FHL2 MACF1 ZYX SMURF2 NUCKS1 NHERF2 PPDPF GPC1 ANGPT1 SEC61G DCBLD2 COPB1 SMC5 F3 SFPQ SLC38A2 FLNB COX20 PHLDA3 PALM2AKAP2 TMED9 KRT19 KDELR3 ARID3A RHOC NET1 HMGB2 AK5 KRT18 RBM3 TLE4 ATP5ME TMEM88 RPS26 PHPT1 SLC5A3 CDC42EP3 GOLIM4 CAPZA1 TJP1 DAP MYOF ANXA2 DBN1 PCP4 MYL6 SMAD1 TM4SF1 TNNC1 FCGRT ZFP36L1 E2F7 HNRNPA0 TPD52L1 SLC20A2 DYNLT3 ECE1 S1PR3 TLN1 GUCY1A2 MORF4L2 TBL1X DSE PRSS23 FUBP1 COBLL1 ITGB1 ADM TGFB1I1 ACTB CHN1 HES1 CSRP2 VEZT FAM133B ITGAV BZW1 SHROOM3 NT5E RBM8A RND3 ALYREF MORF4L1 HSPA13 UGDH MAML2 DDAH2 SLC25A37 RIN2 NR2F1 LAYN LRRC42 ISG15 OCIAD2 PLAU FAM114A1 CSRP1 IL11 IFT25 PEA15 SNRPF SIVA1 ADAMTS12 ZFHX4 GLIPR2 EZR ARPC5 MYH9 XBP1 DPYSL2 N4BP2L2 DDAH1 LOXL1 FBXO5 PJA2 TSPAN5 DYNC1I2 APLP2 ITGA1 ATP1B1 TUBA1B TNFRSF12A TRIM59 KITLG CDC42EP5 EXT1 RANBP1 EIF5 ATP5F1E MYADM CAPN2 RAB34 MPZL1 COL8A1 DNAJC10 IGFBP7 FADS1 TIPARP TAX1BP1 HCFC1R1 STC2 HNRNPDL HES4 MAP9 JPT1 GLIPR1 CYTL1 TMEM47 GADD45A BMERB1 AMOTL1 NEXN DSP RPS21 ACTA2 SUMO2 PDLIM7 CALM2 FRZB WNT5B CAV2 TAGLN SUMO1 TCEAL9 FABP3 H3-3B SELENOM CDH6 FOSL2 FNDC3B LIMCH1 PRAG1 TNC SAR1A SNRPN DLC1 UBE2E2 ZNF608 ANGPT2 VMP1 EIF3J MAP3K20 COL5A3 HMGB3 CCN2 SEC23A EIF2S2 ARF4 NNMT RHOBTB3 CLIC4 SEMA3A TUBB2B SNX6 ELOB C6orf62 SSR3 PAPSS1 SEPTIN11 GLRX CPE UACA PPP3CA FLNA EIF4G2 GAS6 TSEN15 ROMO1 KCNMB4 RBBP4 SERINC2 NECTIN3 H2AX IFITM3 CDC50A UFM1 CDC42 SMARCA1 ACTN4 IKBIP SLC8A1 SKP2 KCNMA1 MAGOH CAST SOCS1 HOXA10 TNFAIP8 HSD17B2 TMEM237 MAP1B GNAI1 YWHAE CCL2 OGFRL1 HNRNPH1 TXNRD2 FHL3 DPYSL3 ITM2C PFN1 ADAM19 MTHFD2 ELK3 ILF2 ALPK2 MN1 FTL EFNB2 MYL12A MSMO1 TUBB6 SEPTIN2 PMAIP1 CRIM1 MT2A AIG1 CAV1 GOLT1B TES CDK6 TUBA1A P4HA1 IDS RPS29 VASN NETO2 CXXC5 PPIB CAVIN1 OLFM2 KRT10 PLD3 MT-ND4L FBLIM1 SEC61B VCL RBM17 BEX3 CDH2 CYB5A SERPINE1 NECTIN2 KPNA2 CALD1 PLOD2 OST4 BDNF CYB5B ITGA11 IGF2BP1 NAA10 NTM RNF152 PDIA4 ITGB5 ATP5IF1 BCAR1 EMP2 SLC38A1 LIMA1 KCTD12 COPA TEAD1 PPP1CB UGP2 BCAT1 LHFPL6 LIMS1 SPATS2L TOP2A PDLIM1 SLC2A1 FOXP1 TMSB10 PTMA CD24 SUGCT GNAI2 PKIG MALT1 BMP7 RGCC PDGFC B2M PRDX1 DRAP1 TCEAL3 COPB2 IRS1 PGD HIF1A P3H1

Column: mmc9.xlsx-E_Venn_diagram-Unnamed_2
Genes (485): ROR1 MFAP4 DENND2A IRF1 SCARF2 COPG2 PCSK5 DIS3L ING5 RNF24 ANGPTL2 ARAP1 LY6E RPS5 SELENOP IRX3 RGMB ZFX KDM5B RCOR1 CCDC3 LHFPL6 VGLL3 ADGRL1 PTCH2 HIF3A SIRT1 PCDHGC3 PTK2 HS3ST6 LAMC3 ZNF503 CPXM2 IGDCC4 RPS27A RPL24 DAAM2 GSTM1 RPL9 PLEKHG2 FSTL3 RPL18 ADAM12 LMO7 DCLK1 FBLN2 RPS16 MDFI RSPO3 RPL10A TRO MAST4 NNAT ARHGAP10 MEIS2 COL23A1 RNF8 ARHGEF26 SQLE ROBO1 SSRP1 DHRS3 EGFLAM NYNRIN OAF ADAMTS5 SPON2 CCBE1 HNRNPA1 NRXN1 RAB8B SOCS3 DLG1 PAPSS2 B3GALNT1 TNS1 EPM2AIP1 RBM12 LDLR L1TD1 FOSB TWSG1 MYO15B MORC4 RPL5 FKBP14 LIFR MSANTD4 SRSF7 NKD2 TET2 EVL VIM FAM110B FXYD6 ANKRD50 BEX3 PLK2 RPL36 KIF26B C1QTNF2 OLFML1 IGF2 TOB2 S1PR2 ITGA8 UBTD2 AUTS2 EVA1B PNN TMEM132C KANSL1 PAX1 RPS14 LBH ARHGEF17 ECRG4 EML4 RPS23 PIEZO2 EEF1A1 EEF1G CACNA1G DNM1 CLDN11 ADCY3 AQP1 KIAA1217 WIF1 RPL29 GAREM1 CTSK ZNF292 ZBTB8A ADAMTS4 TNFAIP2 FAM171A1 BEND5 TEAD3 DYRK2 RPS20 RNF157 SPON1 TRIM16 CTDSPL2 RPS19 RACK1 KANK4 SHOX2 TLE3 IER5 RPL31 CXCR4 CDON CORIN ZNF618 ARL4D ETS2 CAMK1 PID1 ZNF22 MEF2A C1QTNF7 PTPRD ALX4 RPL27A ATF4 RPL4 GLUD1 RBP1 EFNA5 MYO3B RPL6 CBLB TLN2 FUS NCAM1 EDC4 SECTM1 EEPD1 HMGCR DCHS1 ISLR PLPP1 CASK HSCB F2RL2 RPL7A ZNF532 SVEP1 TPST1 PTCH1 OLA1 RPL30 TARS3 CCN2 GAMT SH3PXD2A TSKU RPS13 CIBAR1 OGN RPL13 FGFR1 COL21A1 MGLL VSTM4 RPL7 SVIL SULT1E1 RPL10 TRPS1 ZNF423 RASL11B RPS2 JAG1 CD34 RPL3 LUC7L SLIT2 C1R TGFBR3 TPT1 PRRX2 TNRC18 NRN1 RPS11 ADGRV1 TCEA3 TNFRSF19 RPS4X MYH10 ST8SIA2 KLF4 LRRN1 GAB1 FREM1 PUS7L GSTM5 CSMD2 LETM2 ZNF827 PVR HSPA12B SH3PXD2B ITGA4 LOC728392 SLIT3 PCSK9 RPL35A SDE2 SFRP2 PXMP2 RPL41 DCN BCL11B GLI2 RPS15A YAP1 DOCK1 NELL2 BTG2 CALHM2 TSPAN18 RPL23A CAMK1D RPL23 H2AC17 GFPT1 NFIA NBPF1 HDAC9 IRX1 ZNF445 DLG5 JUNB ADAM33 SPRED1 OLFML2A IRX2 MAFB RGS2 P3H4 ANTXR2 BCL11A VPS13B SERPING1 LRIG1 RPL15 LDB2 GLT8D2 CLIP3 GAS1 HOXB2 FOS CHEK1 PPIL4 EMILIN3 FNBP1L ZNF286A CMBL EDEM3 TSHZ3 PMEPA1 RBMS2 FAT4 MAGI1 CEP95 RNF150 GPC6 POGLUT3 GFRA1 RPS9 RPL32 GFRA2 CYYR1 LTBP4 RPL36A HTRA1 SP5 GPX7 TBX15 CRIP1 PHLDB1 CCN1 CDO1 BRD2 NGFR NFIX TMEM132A CLHC1 NES MZT2A IL6ST SOX18 SF3B3 RECK SERPINB9 SCUBE3 KAT6B ZNF91 FLRT3 TWIST2 RARG LRIG3 WIPF1 MEX3A ZXDC TRIL IL11RA PGM2L1 ADAMTSL1 RPS18 GTF2I CENPW ROBO2 DPT BIN1 LPAR2 IQGAP2 SMO RPL34 FMNL2 SNAI1 CPED1 TNS3 H3-3A THBD PTH1R ITM2A RPLP2 ARNT RPL28 PSD3 ANPEP RPL18A IGSF10 MVB12B RPS3 NOVA1 NFATC4 ZNF704 MCM6 PTX3 DACT3 THSD4 SSPN ARHGAP44 SMARCD3 RASSF8 EBF1 CPXM1 ABI3BP FKBP10 FNBP1 RPL11 HS6ST1 CDAN1 RGMA ZNF428 OSR2 IDH2 PLPP3 TET1 VIPR2 CISH NKAIN4 ITGA5 PDE7B ATAD5 ADAM22 PPP1R10 ZMYM4 PDGFRA SRGAP3 EPB41L2 ABL1 PLXDC2 CDC26 SETBP1 MEGF6 EMILIN2 CXCL12 NKD1 ALDH1L2 MSH6 PDE3A SULF1 RPS24 SON TACC2 DPY19L1 FGFR2 P3H3 GREM2 NASP PLAC9 ZFC3H1 KLF5 OSR1 LAMA2 NBEA RPL37 MAP3K4 ADAMTS9 NAT9 RPS3A ASS1 CUL7 ZNF107 HDAC7 GRP FMOD RPS8 EGR1 PRKAR2B MFAP5 RPL13A N4BP2 CHD3 CNTFR PDZRN3 GPCPD1 EHMT1 ACVRL1 AASS ADGRA2 FAM43A PEAR1 COL14A1 HILPDA CLEC14A EFNA2 MMP14 EDC3 ADAMTS1 SMAD9 EPHB3 NOP58 NTNG1 ZNF638 HOXB3 CYBRD1 ZNF324 GSTM2
